Paper: PMC8093242
Source: Rummagene, which extracts columns of genes from supplementary tables. Genes are given as human symbols even where the study used another organism, and not in the table's order.

Column: 41598_2021_Article_88827.nxml--Gene
Caption: of association (− log10 of p value) is relative to the genomic position (Fig. **3**)  List of identified loci via multi-trait GWASAL691459.1SLC44A3-AS1AC144450.1AC068633.1SDK1MAGI2PRKG1ANO5RDX–RBFOX3
Genes (6): RBFOX3 RDX PRKG1 SDK1 ANO5 MAGI2
